Paper: PMC10312956
Source: Rummagene, which extracts columns of genes from supplementary tables. Genes are given as human symbols even where the study used another organism, and not in the table's order.

Column: nihpp-rs2950284v1.pdf-0-Gene
Genes (6): FBXO11, DMRTA1, ANK1, BLZF1, SERPINF1, SMYD4
